Paper: PMC12400948
Gene lists read by software from the paper's tables and supplementary files (Rummagene). Names were converted to human gene symbols, whatever the organism studied; row order is not kept.

Column: Supplemental_Table_S21-S22.xlsx-Table_S22-DEGs_overlap_of_baseline_Mei_et_al_CN34_vs_SC_AND_baseline_Allodi_et_al_OMN_vs_SC_relative_to_Allodi_et_al_expression
Genes (322): ABAT, ABHD18, ABTB3, ACKR1, ADCY1, ADRA2A, ADSS1, AGFG2, AHNAK2, ALDH5A1, ALDOC, ALPL, ANKRD10, ANKRD44, ANKRD50, ANO3, ANXA2, AP1S1, ARPC1B, ARRDC4, ATP1A1, ATP1A3, ATP6V1G2, B2M, BAIAP3, BASP1, BRI3BP, BRWD1, C2CD2, CACNB2, CADM2, CAMKK1, CAPZB, CARTPT, CASTOR2, CAVIN3, CBLN1, CBLN4, CCNT2, CD151, CDADC1, CDC7, CDH6, CELF4, CFAP69, CGN, CHAC1, CHD5, CHGB, CHODL, CHRM1, CHRM2, CHRM3, CHRNA3, CKB, CLIC1, CLOCK, CLU, CNBP, COL23A1, COL5A1, CORO2A, COX7A1, CPE, CPNE6, CPSF6, CRTAC1, CSGALNACT1, CTSA, CTSF, CYP1B1, DACH1, DAP, DCLK1, DDC, DENND4B, DENND5A, DLK1, DMAC2, DNAJC27, DNER, DOK6, DYRK3, E2F1, EFR3A, EGFL7, EN1, EN2, ENO1, EPHA4, EPHA7, EPHX1, ESRRB, FAM110B, FAM163B, FBXO41, FBXO8, FCHSD2, FIGN, FKBP5, FLOT2, FNDC5, FOXA2, FREM3, FRMD5, FRMPD4, FXYD7, GABBR2, GABRA1, GABRA2, GABRB2, GABRD, GAD2, GALT, GBX2, GCHFR, GFAP, GFRA1, GLDC, GNA14, GNAS, GNG12, GOT1, GPRASP1, GPRASP2, GRB14, GRIN2B, GRM1, GULP1, HAUS8, HCN3, HCRTR2, HELZ, HNRNPDL, HOXA10, HOXA5, HOXA7, HOXA9, HOXB5, HOXB7, HOXC10, HOXC4, HOXC6, HOXC8, HOXC9, HOXD4, HOXD8, HSPB1, HTR2A, HTR7, IMPDH1, INHBB, INPP5J, IRX1, IRX2, IRX5, IRX6, ISCU, ISL2, ITGB1, ITPR3, JPT1, JUP, KCNB1, KCND3, KCNK1, KCNMB4, KCNQ3, KLHL1, KLHL23, KMT2E, LAYN, LDHB, LGALSL, LGI1, LRIG1, LRRC38, LRRC52, LSAMP, LUC7L2, LZTS1, MAL2, MAPRE3, MCHR1, MCTP1, ME3, MEIS2, MIDN, MNX1, MSI2, MSN, MSRB1, MYO5A, N4BP2L1, NCAM2, NCOR1, NEFH, NEFL, NEFM, NFIA, NKX6-1, NOG, NPNT, NPTX1, NR2F2, NXF1, OGT, OSTF1, PALM3, PAPPA, PAQR8, PCDH9, PDE1C, PDP1, PDPR, PEG3, PGRMC1, PHKB, PI4KA, PLEKHA6, PLXDC2, PMP22, POLR3G, POU6F2, PPARGC1A, PPP1CC, PPP3R1, PPTC7, PRIMA1, PROKR1, PRPH, PSME1, PTGES, PTGES3, PTGR3, PTGS1, PVALB, PXMP4, PYGB, RAB3D, RAMP1, RAP1GAP, RAPGEF6, RASGRF1, RBFOX3, RBP4, REM2, RGS3, RGS4, RGS6, RIMKLB, RNF152, RNPS1, ROBO2, ROCK2, RREB1, S100A10, SARNP, SCN2A, SEL1L3, SEMA3A, SEMA3D, SERINC2, SFRP4, SGK1, SGPP2, SGSM2, SHD, SHH, SIAE, SLC18A2, SLC25A13, SLC38A1, SLC6A17, SLC9A9, SOWAHA, SPOCK1, SPTSSA, ST6GALNAC5, STAT3, STMN2, SUSD2, SV2A, SYNE4, SYT1, SYT7, TAPT1, TES, TFB2M, TH, THY1, TIA1, TLL1, TMC6, TMEM126A, TMEM160, TMEM255A, TMSB4X, TNFRSF1A, TNRC6A, TPH2, TPPP3, TRA2A, TRHR, TSC22D3, TSN, TSPAN18, TSPAN33, TSPO, TTC8, TUBB3, TUFT1, TUT4, UTS2, UTY, UVSSA, VASP, VGLL3, VPS37C, VSNL1, ZFHX3, ZFHX4
